Gene lists read by software from the paper's tables and supplementary files (Rummagene). Names were converted to human gene symbols, whatever the organism studied; row order is not kept.

Genes (153): PWP2, GRIN2A, ARMCX1, CCL3L1, TSPAN7, TPGS2, IL16, TIE1, EXOC3L2, GSTM1, GIMAP8, CCDC69, ZNF93, C12orf57, FAM153A, FCN2, ST6GALNAC3, EGFL7, GIPC3, MBIP, PLXDC1, B3GLCT, RAB12, GBP4, RET, ROBO4, GJA4, PDE2A, EEF1AKMT2, CETP, PLCXD1, CA8, TRERF1, IFIH1, DCLRE1C, RNF112, C11orf21, C6orf62, EMCN, CASP7, TMEM109, TMEM255A, SOX30, IFITM1, POLH, GIMAP5, CMKLR2, CIB2, ARHGEF15, ERG, SH2D3C, BLNK, GIMAP6, P2RY14, TREML4, PODXL, CPT1C, TRIM8, DYNLT5, CD6, FAM162B, ZNF521, IRF4, CSF2RB, SAP30L, JAKMIP1, TARP, DRC8, GSTT2, ST8SIA1, CTLA4, GATA2, CXCL9, ATCAY, CACUL1, ZNF85, ATP6V0A2, RGS5, ADORA2A, P2RY8, ICOSLG, MMRN2, MX1, USHBP1, GZMA, AGPAT3, CD40LG, KLRC1, DPF2, CXCL11, CHMP4C, MGAM, ULK4, ADGRE1, CXCL10, TMEM204, ZBP1, NLRP1, FLT3, SCUBE1, IL3RA, UBD, PCDH12, SERPINA5, PLVAP, MYCT1, PLAT, GRAP2, LPL, GCFC2, GALNT15, INKA1, GZMH, RSL24D1, PRF1, SLC14A1, GSTM4, BORCS7, REPS1, LRRC55, GPIHBP1, TCF4, TAOK3, ADCY4, EMC10, CHST1, P2RY10, FLT4, JPH4, CHST2, FGFBP2, CRYBB2, RAB39B, EPHB3, ETS1, KLHL5, ADAM19, STK40, LAMP3, OSTF1, GIMAP4, GSTM3, TMEM233, PDGFB, GIMAP7, ADGRL4, TMEM52B, NKG7, RHOH, BCL6B, MCOLN2, SNRK, RAB33A
Column: oncotarget-08-5196-s002.docx-0-Supplemental_Table_1_All_Genes_Differentially_Expressed_between_Black_and_White_pRCC_Patients; oncotarget-08-5196-s002.docx-0-Supplemental_Table_1_All_Genes_Differentially_Expressed_between_Black_and_White_pRCC_Patients_1

Genes (102): FANCA, PCOLCE2, SLC1A7, MAPDA, TNFRSF12A, IFT140, CYREN, CA9, DNAAF8, GSTO2, DRC7, SIRPA, SHISA9, PAGR1, NMRAL1, THUMPD1, ZC3H18, C17orf100, TELO2, MSMO1, AKR1C2, PPT2, TMEM139, EXOSC6, NUDT13, DCAKD, TMEM79, RIBC2, LRRC37A2, MAPK7, SLX4, TRAPPC2L, AMACR, APRT, LEKR1, HSPA1B, HRNR, TMEM143, PPIL3, CABYR, TUBB3, TMEM187, MZT2A, SETD6, PKDREJ, IFT122, AXIN2, SPATC1L, LRRC37A, RUSF1, RNF135, SYT17, MCU, FBXO15, MEAK7, ZNF747, CD2BP2, ELAC2, PMM2, C1GALT1, ARL17A, WDR59, CYB5B, FCSK, DYNC1LI2, TAOK2, RPS28, IQCK, RDM1, PIGV, BEGAIN, ZNF117, DNAAF19, CC2D2A, D2HGDH, SHH, TMEM163, MRPS7, RPGRIP1L, KDELR3, TOP3A, PEX11G, PRIMPOL, FBF1, CDK5R1, FAM90A1, TBCK, UGT2A1, DEF8, CTF1, STON2, MKS1, CDR2, RNF40, PRODH, ABHD15, DHX38, CD320, BCAR1, TXNL4B, HIRIP3, COG4
Column: oncotarget-08-5196-s002.docx-0-Supplemental_Table_1_All_Genes_Differentially_Expressed_between_Black_and_White_pRCC_Patients_4

Genes (30): ADGRE1, GRIN2A, CPT1C, GSTM1, CA8, LPL, IRF4, LRRC55, FAM153A, ATCAY, TREML4, FLT3, TARP, FCN2, CHST1, SOX30, CRYBB2, FAM162B, PDE2A, JAKMIP1, SCUBE1, MGAM, UBD, GRAP2, TMEM255A, CCL3L1, P2RY10, CXCL9, CXCL10, GSTT2
Column: oncotarget-08-5196.nxml--Gene_Overexpressed
Caption: Significance analysis of Microarrays (SAM) analysis identified **2**  Genes Differentially Overexpressed in Black Compared to White pRCC Patients with a Fold-Change ≥ 2DHX40P1ATCAYTREML4LOC100124692GSTM1FCN2GRIN2AFAM153AUBDCRYBB2FLT3FAM70AMGAMLRRC55CCL3L1SOX30JAKMIP1GSTT2PRSS45GRAP2EMR1CA8CXCL9TARPIRF4CXCL10HLA-DPB2CPT1CP2RY10LPLCHST1PDE2ASCUBE1FAM162B

Paper: PMC5354901
